Paper: PMC10045994
Gene lists read by software from the paper's tables and supplementary files (Rummagene). Names were converted to human gene symbols, whatever the organism studied; row order is not kept.

Column: DataSheet_2.xlsx-Table_S8-AC006486_1
Caption: papers we identified the highest expressed breast milk miRNAs in each study (Supplementary B, **Table S1**)  Click here for additional data file
Genes (164): ABHD18, ACOD1, ACP3, ADGRA3, ADGRB3, ADGRF5, ASAH2B, ATP5MF-PTCD1, BCLAF3, CALHM5, CARMIL1, CARNMT1, CARS1, CASTOR2, CAVIN4, CCN1, CDIN1, CEMIP, CEMIP2, CEP43, CERT1, CFAP97, CIAO2A, CRACDL, CYRIA, CYRIB, DCPH1, DEUP1, DIPK2A, DIPK2B, DNAAF9, ELAPOR2, ELOC, ELP1, EMSY, ERO1A, FAM234A, FAM241A, FHIP1A, FHIP1B, FHIP2A, FHIP2B, G6PC1, GARRE1, GATD3, GOLM2, GPAT4, GRAMD2A, GUCY1A1, H2AX, H2AZ1, H3-3B, H3-5, INTS6L, KCNE5, KDM7A, KMT5C, LARGE1, LHFPL6, LRATD2, LRMDA, MACIR, MACROH2A1, MAP3K21, MARCHF1, MARCHF2, MARCHF3, MARCHF4, MARCHF6, MARCHF7, MARCHF9, MICOS10, MICOS13, MIDEAS, MIGA2, MINAR1, MINDY3, MOSMO, MTCL1, MTSS2, MTURN, MYO18A, MYORG, NATD1, NCBP3, NECTIN1, NECTIN3, NEMP1, NEXMIF, NKAPD1, NOL4L, NWD2, OBI1, P3H1, PAK5, PALM2AKAP2, PALS1, PCLAF, PCNX4, PEDS1, PEDS1-UBE2V1, PHAF1, PHETA1, PHETA2, PLPP3, PLPP6, PLPPR1, PLPPR4, POGLUT2, POLR1F, PPP4R3B, PRELID3B, PRKN, PWWP3B, PXYLP1, RAMAC, RELCH, RFLNB, RIC1, RIMOC1, RIPOR2, RSKR, RTL5, RTL6, RTL9, RUBCN, RUBCNL, SAMTOR, SELENOI, SELENOK, SLC49A3, SLC60A1, SLC66A1, SLC71A1, SLC71A2, SLF2, SPART, SPINDOC, SSC4D, STIMATE, STK26, STMP1, STUM, TAFA2, TCIM, TENT2, TENT4B, TENT5A, TEPSIN, THAP12, TLCD3B, TLCD4, TLNRD1, TMEM121B, TMEM266, TMEM94, TOGARAM1, TRAPPC14, USF3, VIRMA, WAPL, WASHC2A, WASHC2C, WDR97
